Paper: PMC7938314
Source: Rummagene, which extracts columns of genes from supplementary tables. Genes are given as human symbols even where the study used another organism, and not in the table's order.

Column: fonc-10-574001.nxml--mRNA_Symbole
Caption: clarify involved mechanism. Prediction for miRNAs target genes had involved 37 genes for miR-486 (**Table 1**)  Target genes corresponding to miR-486 by miRNA-mRNA association analysisRTKNIGF2BP3ITGA9TANC1SKP29530058B02RIKAGPAT2FARSBRPL14MICAL32700023E23RIKFSTL1PCCAXRCC5STOML2BIVMTREX1ELFN2SRMPSRC1IMPDH2DENND2DTHOP1CADTMEM132ASSBP4ABCB6ATICSERPINF1A230050P20RIKDYX1C1PYCR2GSTZ1DCLRE1ANIF3L1CTDSPLWSCD1
Genes (34): ABCB6, AGPAT2, ATIC, BIVM, CAD, CTDSPL, DCLRE1A, DENND2D, DNAAF4, ELFN2, FARSB, FSTL1, GSTZ1, IGF2BP3, IMPDH2, ITGA9, MICAL3, NIF3L1, PCCA, PSRC1, PYCR2, RPL14, RTKN, SERPINF1, SKP2, SRM, SSBP4, STOML2, TANC1, THOP1, TMEM132A, TREX1, WSCD1, XRCC5
